Gene lists read by software from the paper's tables and supplementary files (Rummagene). Names were converted to human gene symbols, whatever the organism studied; row order is not kept.

Genes (29): TACSTD2, RARRES2, RPL29, FUS, ABCA2, PLD3, GDF15, EEF1A1, ANGPTL4, EGR1, NUP210, SUSD2, NOTCH3, COL6A1, TAPBP, COL6A2, ICAM1, EIF3A, CCDC9B, RACK1, CPT1A, LTBP4, ETS1, C1QL1, CDKN1A, PLIN2, BCAM, PSMD2, ZBTB38
Column: jtd-17-02-753-supplementary.pdf-1-Abbreviation

Paper: PMC11898337
